Paper: PMC8860176
Source: Rummagene, which extracts columns of genes from supplementary tables. Genes are given as human symbols even where the study used another organism, and not in the table's order.

Column: oncotarget-13-28203-s002.xlsx-core_matrisome_colors_fixed-Unnamed_1
Genes (50): SBSPON, NID2, LAMB2, LAMC1, FGB, LAMA4, FBLN5, LAMA3, COL5A2, CHADL, EFEMP2, LAMA5, PCOLCE, ECM1, COL12A1, THBS1, ABI3BP, LRG1, IGFBP7, TGFBI, EMILIN2, COL6A6, VCAN, TINAGL1, FBN1, POSTN, COL4A3, NID1, COL5A1, AGRN, MFAP5, LTBP1, PFN1, COL9A2, HMCN2, HSPG2, VTN, COL18A1, FBLN1, EMILIN1, FBLN2, MFAP2, COL14A1, LTBP4, ACAN, TNXB, VWF, SPON1, LAMB1, COL4A2
